Paper: PMC12615834
Source: Rummagene, which extracts columns of genes from supplementary tables. Genes are given as human symbols even where the study used another organism, and not in the table's order.

Column: 41598_2025_23477_MOESM1_ESM.pdf-0-Gene
Genes (9): PTGES3 ADM FASN SF3B6 RLF NUP62 NR1D1 PPM1F GAPDH
